Gene lists read by software from the paper's tables and supplementary files (Rummagene). Names were converted to human gene symbols, whatever the organism studied; row order is not kept.

Genes (336): ABCA7, ABCC1, ABI3BP, ABL2, ACTB, ADAMTSL3, AKAP12, AKAP8, AKT1, AKT2, ALK, ANKLE2, APC, AR, ARID1A, ARID1B, ARID2, ARID3A, ASXL1, ATM, ATP6AP1, ATP6V1B2, ATR, ATRX, AURKB, AUTS2, B2M, BAZ2B, BCAS3, BCL10, BCL11A, BCL11B, BCL2, BCL6, BCL7A, BCORL1, BCR, BIRC3, BLM, BRAF, BRCA1, BRCA2, BRD4, BRSK1, BRWD3, BTG1, BTG2, CALR, CAMTA1, CARD11, CCAR1, CCDC80, CCND2, CCND3, CD36, CD58, CD70, CD74, CD79A, CD79B, CDC50A, CDH1, CDH23, CDH9, CDK12, CDK4, CDK6, CDKN1B, CDKN2A, CDKN2B, CELSR2, CEP112, CHD1, CHD2, CHEK1, CHEK2, CIITA, CNOT1, CNTNAP5, COL4A2, CPS1, CREBBP, CSMD3, CTCF, CTNNA1, CTNNB1, CTSS, CUL9, CUX1, CXCR4, DAXX, DCHS1, DCLRE1C, DDR2, DDX3X, DIRAS3, DNAH5, DNAH9, DNM2, DNMT3A, DPYD, DSC3, DSEL, DSG4, DST, DTX1, DUSP2, DUSP9, EBF1, ECT2L, EGFR, ENTPD4, EP300, EPHA3, EPHA5, EPHA7, ERBB2, ERBB3, ERBB4, ESR1, ETS1, ETV6, EXO1, EZH2, EZR, FANCA, FANCD2, FAS, FAT2, FAT4, FBXO11, FBXO30, FBXO31, FBXW7, FGFR1, FGFR3, FGFR4, FHIT, FNDC1, FOXO1, FOXO3, FOXP1, GNA13, GNAI2, GNB1, GRB2, GSK3B, H1-2, H1-3, H1-4, H2AC11, H2AC16, H2AC17, H2AC6, H2BC11, H2BC12, H2BC17, H2BC21, H3C2, HCK, HDAC7, HIVEP2, HMGB1, HNF1B, HUWE1, ID3, IDH1, IKZF1, IKZF2, IKZF3, IRAK1, IRF1, IRF4, IRF8, JAK1, JAK2, JAK3, KDM2B, KDM4C, KDM6A, KDM6B, KDR, KIT, KLF2, KLHL14, KLHL6, KMT2A, KMT2C, KMT2D, KRAS, LMO2, LRP1B, LRRK1, LRRN3, LYN, MAGEC3, MALT1, MAP2K1, MAP2K2, MAP2K4, MAP4K1, MDM2, MED12L, MEF2B, MEN1, MET, MIB1, MITF, MKI67, MPDZ, MPEG1, MPL, MSH2, MSH6, MTMR8, MTOR, MYC, MYCN, MYD88, MYO1G, MYOM2, NCSTN, NF1, NFKB2, NFKBIA, NOTCH1, NOTCH2, NPM1, NR3C1, NSD2, NTRK1, NTRK3, OFD1, OR6K3, PARD3, PARP1, PASD1, PASK, PAX5, PAX8, PCDH7, PCLO, PDGFC, PDGFRA, PDGFRB, PDS5B, PIK3CA, PIK3CB, PIK3CD, PIK3CG, PIK3R1, PIK3R2, PIM1, PMS1, POSTN, POT1, POU2F2, PRDM1, PRDM16, PRKCB, PRKDC, PTEN, PTPN11, PTPN2, PTPRO, RAF1, RAPGEF1, RASGEF1A, RB1, REL, RELN, RET, RFX7, RFXAP, RHOA, ROS1, RRAGC, RUNX1, S1PR2, SAMD9, SENP6, SETBP1, SETD1B, SETD2, SF3B1, SGK1, SLC38A8, SLITRK6, SMAD2, SMAD4, SMARCA1, SMARCA2, SMARCA4, SMARCB1, SMC1A, SOCS1, SPEN, SRC, STAT3, STAT6, STK11, SUFU, SYK, SYNE1, SYPL1, TAF1, TBL1XR1, TCF4, TET1, TET2, TGFBR2, TLL2, TNFAIP3, TNFRSF14, TP53, TRAF2, TRIM37, TSC2, TSC22D1, TTC27, TYK2, UBE2A, UGGT1, UNC13B, UNC5C, UNC5D, USP6, VPS13A, WT1, XBP1, XPO1, XRCC6, ZFHX3, ZFHX4, ZMYM3, ZNF608
Column: hs9-7-e863-s001.xlsx-S4-Supplemental_Table_4_Mutation_and_translocation_frequencies_per_cohort_with_Fisher_exact_test_p-values

Genes (234): ABCC1, ABI3BP, ACTB, ADAMTSL3, AKAP12, AKAP8, ALK, ANKLE2, APC, AR, ARID1A, ARID1B, ARID2, ARID3A, ASXL1, ATM, ATP6AP1, ATP6V1B2, ATR, ATRX, AURKB, B2M, BAZ2B, BCAS3, BCL10, BCL11A, BCL2, BCL6, BCL7A, BCR, BRCA1, BRCA2, BRD4, BRWD3, BTG1, BTG2, CALR, CARD11, CCAR1, CCDC80, CCND3, CD36, CD58, CD70, CD74, CD79A, CD79B, CDC50A, CDH23, CDH9, CDKN2A, CELSR2, CEP112, CHEK1, CIITA, CNOT1, CNTNAP5, COL4A2, CPS1, CREBBP, CSMD3, CTSS, CUL9, CUX1, CXCR4, DCHS1, DCLRE1C, DNAH5, DNAH9, DNM2, DNMT3A, DPYD, DSC3, DSEL, DSG4, DST, DTX1, DUSP2, EBF1, EGFR, ENTPD4, EP300, EPHA3, EPHA5, ERBB2, ERBB4, ETS1, EZH2, EZR, FANCA, FANCD2, FAT2, FAT4, FGFR3, FNDC1, FOXO1, FOXO3, GNA13, GNAI2, GNB1, GSK3B, H1-2, H1-3, H1-4, H2AC11, H2AC16, H2AC17, H2AC6, H2BC11, H2BC12, H2BC17, H2BC21, H3C2, HDAC7, HLA-B, HMGB1, HNF1B, HUWE1, IKZF3, IRAK1, IRF8, JAK2, KDM2B, KDM6A, KDM6B, KLF2, KLHL14, KLHL6, KMT2A, KMT2C, KMT2D, LRP1B, LRRK1, LRRN3, LYN, MAGEC3, MALT1, MAP2K1, MAP2K4, MAP4K1, MDM2, MED12L, MEF2B, MEN1, MET, MKI67, MPDZ, MSH2, MSH6, MTMR8, MTOR, MYCN, MYD88, MYO1G, MYOM2, NF1, NFKB2, NFKBIA, NOTCH1, NOTCH2, NR3C1, NSD2, OFD1, OR6K3, PARD3, PASD1, PASK, PAX5, PCDH7, PCLO, PDGFC, PDGFRB, PDS5B, PIK3CB, PIK3CD, PIK3CG, PIK3R1, PIK3R2, PIM1, PMS1, POU2F2, PRDM1, PRDM16, PRKCB, PRKDC, PTEN, PTPRO, RAF1, RASGEF1A, REL, RELN, RFX7, ROS1, RRAGC, S1PR2, SETBP1, SETD1B, SETD2, SGK1, SLC38A8, SLITRK6, SMARCA1, SMARCA2, SMARCA4, SOCS1, SPEN, SRC, STAT3, STAT6, STK11, SUFU, SYK, SYNE1, TAF1, TBL1XR1, TCF4, TGFBR2, TLL2, TNFAIP3, TNFRSF14, TP53, TRIM37, TSC2, TTC27, TTN, UBE2A, UNC13B, UNC5C, UNC5D, VPS13A, XPO1, ZFHX3, ZFHX4, ZNF608
Column: hs9-7-e863-s001.xlsx-S5-Unnamed_3

Genes (365): ABCA7, ABCC1, ABI3BP, ABL2, ACTB, ADAMTSL3, AKAP12, AKAP8, AKT1, AKT2, ALK, ANKLE2, APC, AR, ARID1A, ARID1B, ARID2, ARID3A, ASXL1, ATM, ATP6AP1, ATP6V1B2, ATR, ATRX, AURKB, AUTS2, B2M, BAZ2B, BCAS3, BCL10, BCL11A, BCL11B, BCL2, BCL2L10, BCL2L2, BCL6, BCL7A, BCORL1, BCR, BIRC3, BLM, BRAF, BRCA1, BRCA2, BRD4, BRSK1, BRWD3, BTG1, BTG2, CALR, CAMTA1, CARD11, CCAR1, CCDC80, CCND1, CCND2, CCND3, CD274, CD36, CD58, CD70, CD74, CD79A, CD79B, CDC50A, CDH1, CDH23, CDH9, CDK12, CDK4, CDK6, CDKN1B, CDKN2A, CDKN2B, CELSR2, CEP112, CHD1, CHD2, CHEK1, CHEK2, CIITA, CNOT1, CNTNAP5, COL4A2, CPS1, CREBBP, CSMD3, CTCF, CTNNA1, CTNNB1, CTSS, CUL9, CUX1, CXCR4, DAXX, DCHS1, DCLRE1C, DDR2, DDX3X, DIRAS3, DNAH5, DNAH9, DNM2, DNMT3A, DPYD, DSC3, DSEL, DSG4, DST, DTX1, DUSP2, DUSP9, EBF1, ECT2L, EGFR, ENTPD4, EP300, EPHA3, EPHA5, EPHA7, ERBB2, ERBB3, ERBB4, ESR1, ETS1, ETV6, EXO1, EZH2, EZR, FANCA, FANCD2, FAS, FAT2, FAT4, FBXO11, FBXO30, FBXO31, FBXW7, FGFR1, FGFR3, FGFR4, FHIT, FNDC1, FOXO1, FOXO3, FOXP1, GNA13, GNAI2, GNB1, GNE, GRB2, GSK3B, H1-2, H1-3, H1-4, H2AC11, H2AC16, H2AC17, H2AC6, H2BC11, H2BC12, H2BC17, H2BC21, H3C2, HCK, HDAC7, HIVEP2, HLA-B, HMGB1, HNF1B, HRAS, HUWE1, ID3, IDH1, IDH2, IKZF1, IKZF2, IKZF3, IRAK1, IRF1, IRF4, IRF8, JAK1, JAK2, JAK3, KDM2B, KDM4C, KDM6A, KDM6B, KDR, KIF20B, KIT, KLF2, KLHL14, KLHL6, KMT2A, KMT2C, KMT2D, KRAS, LMO2, LRP1B, LRRK1, LRRN3, LYN, MAGEC3, MALT1, MAP2K1, MAP2K2, MAP2K4, MAP4K1, MDM2, MED12L, MEF2B, MEN1, MET, MIB1, MITF, MKI67, MPDZ, MPEG1, MPL, MSH2, MSH6, MTMR8, MTOR, MUC16, MUC4, MYC, MYCN, MYD88, MYO1G, MYOM2, NCSTN, NF1, NF2, NFKB2, NFKBIA, NOTCH1, NOTCH2, NPM1, NR3C1, NRAS, NSD2, NSUN2, NTRK1, NTRK3, OFD1, OR6K3, P2RY8, PARD3, PARP1, PASD1, PASK, PAX5, PAX8, PCDH7, PCLO, PDCD1LG2, PDGFC, PDGFRA, PDGFRB, PDK1, PDS5B, PIK3CA, PIK3CB, PIK3CD, PIK3CG, PIK3R1, PIK3R2, PIM1, PMS1, POSTN, POT1, POU2F2, PRDM1, PRDM16, PRKCB, PRKDC, PTEN, PTPN11, PTPN2, PTPRO, RAF1, RAPGEF1, RASGEF1A, RB1, REL, RELN, RESF1, RET, RFX7, RFXAP, RHOA, ROS1, RRAGC, RUNX1, S1PR2, SAMD9, SENP6, SETBP1, SETD1B, SETD2, SF3B1, SGK1, SLC38A8, SLITRK6, SMAD2, SMAD4, SMARCA1, SMARCA2, SMARCA4, SMARCB1, SMC1A, SMO, SOCS1, SPECC1, SPEN, SPIB, SRC, STAT3, STAT6, STK11, STK4, STRIP2, SUFU, SYK, SYNE1, SYPL1, TAF1, TBL1XR1, TCF3, TCF4, TET1, TET2, TFAP4, TGFBR2, TLL2, TNFAIP3, TNFRSF14, TP53, TRAF2, TRAF3, TRIM37, TSC2, TSC22D1, TTC27, TTN, TYK2, UBE2A, UGGT1, UNC13B, UNC5C, UNC5D, USP6, VHL, VPS13A, WT1, XBP1, XPO1, XRCC5, XRCC6, ZFHX3, ZFHX4, ZMYM3, ZNF608
Column: hs9-7-e863-s001.xlsx-S8-Unnamed_1

Genes (12): BCL2, BCL6, CD274, CIITA, IGH, IGK, IGL, MYC, PAX5, PDCD1LG2, TBL1XR1, TP63
Column: hs9-7-e863-s001.xlsx-S9-Unnamed_4

Paper: PMC10082297
